Paper: PMC7002825
Gene lists read by software from the paper's tables and supplementary files (Rummagene). Names were converted to human gene symbols, whatever the organism studied; row order is not kept.

Column: main.nxml--Unnamed_1; main.nxml--Unnamed_3; main.nxml--Unnamed_5
Caption: According to **Table 10**  The amounts of Q, R, and SD7D8D4D5D1D6D3D2
Genes (5): ACKR2 DIO2 DIO3 MAB21L3 UBA7
